Paper: PMC10765690
Gene lists read by software from the paper's tables and supplementary files (Rummagene). Names were converted to human gene symbols, whatever the organism studied; row order is not kept.

Column: 13000_2023_Article_1414.nxml--Gene_symbol
Caption: cells with ovarian cancer patients’ cumulative survival was analyzed using a Kaplan-Meier estimate; Fig. **6**  Association of 10 risk factors with immune cells in ovarian cancerB_cellCD8_TcellCD4_TcellMacrophageNeutrophilDendriticLAMP2NOS2ALOX5CD44CHMP5FHGOT1DUOX2SLC7A11DDIT3
Genes (62): AIFM2, AKR1C1, AKR1C2, ALOX5, ANGPTL7, ATG3, ATG7, ATP6V1G2, BID, CAPG, CD44, CDKN2A, CDO1, CHMP5, CISD1, CISD2, CYBB, DDIT3, DPP4, DUOX2, FH, FTH1, GABARAPL2, GCH1, GOT1, GPX4, HERPUD1, HMOX1, HSPB1, IL6, LAMP2, MAPK3, MT1G, MUC1, MYB, NCF2, NOS2, NOX4, NQO1, PCK2, PEBP1, PHKG2, PML, PRDX1, PROM2, PTGS2, RELA, SAT1, SCP2, SLC7A11, SOCS1, SQSTM1, STAT3, STEAP3, TF, TFAP2C, TNFAIP3, TXNIP, UBC, YY1AP1, ZEB1, ZFP69B

Column: 13000_2023_Article_1414.nxml--Gene
Genes (14): ALOX5, ANGPTL7, CD44, CHMP5, DDIT3, DUOX2, FH, GABARAPL2, GOT1, LAMP2, NOS2, PHKG2, SLC7A11, ZEB1

Column: 13000_2023_Article_1414.nxml--Unnamed_0
Genes (10): ALOX5, CD44, CHMP5, DDIT3, DUOX2, FH, GOT1, LAMP2, NOS2, SLC7A11
